Paper: PMC12193658
Gene lists read by software from the paper's tables and supplementary files (Rummagene). Names were converted to human gene symbols, whatever the organism studied; row order is not kept.

Column: idr-17-00065.nxml-Table_1-Gene_Symbol
Genes (6): BAK1 BAX EDN1 ICAM1 SELE VCAM1
